Paper: PMC10850070
Gene lists read by software from the paper's tables and supplementary files (Rummagene). Names were converted to human gene symbols, whatever the organism studied; row order is not kept.

Column: 41598_2024_Article_53734.nxml-Table_4-Unnamed_11
Genes (5): C2 DIO2 F2 PLEKHM1 RLN2

Column: 41598_2024_53734_MOESM6_ESM.xlsx-Blast2Go-Gene_Code
Genes (36): AAK1 ACKR3 AKAP17A BSG CAMKMT CCDC92 CEPT1 CNTN1 COQ4 CYP1A1 GAPDH GIMAP7 KCNC1 KIF3C LRCH1 MDM2 MKNK1 NDUFB5 NEK11 NLRC3 NLRP3 NUDT15 PBXIP1 PRPF39 RNH1 SLC2A6 SMOC1 SNX10 SPSB4 SUPT6H TAGLN TRPC4 USP5 ZDHHC3 ZNF479 ZSCAN20
